Paper: PMC12522691 (part 1 of 2)
Gene lists read by software from the paper's tables and supplementary files (Rummagene). Names were converted to human gene symbols, whatever the organism studied; row order is not kept.

Column: 12876_2025_4339_MOESM7_ESM.xlsx-Sheet1-Supplementary_Table_S3_1236_RNA-binding_proteins_RBPs_identified_through_literature_search_and_screening
Genes (1233): A1CF, AATF, ABCF1, ABT1, ACAA2, ACIN1, ACTB, ACTN1, ACTN4, ADAR, ADARB1, ADARB2, ADD1, ADK, AEN, AFF2, AHNAK, AKAP1, AKAP8, AKAP8L, ALDH18A1, ALDH6A1, ALDOA, ALG13, ALKBH5, ANKHD1, ANKRD17, ANP32A, ANP32B, ANXA11, ANXA2, ANXA7, APEH, APEX1, API5, APOBEC3B, APOBEC3C, APOBEC3F, APOBEC3H, AQR, ARCN1, ARF1, ARHGEF1, ARL6IP4, ASCC3, ASS1, ATXN2, ATXN2L, BAG4, BCAS2, BCCIP, BCLAF1, BICC1, BMS1, BOP1, BRDT, BRIX1, BST2, BTF3, BUD13, BUD31, BYSL, BZW1, BZW2, C11orf68, C12orf43, C14orf93, C19orf47, C1QBP, C1orf35, C1orf52, C2orf15, C4BPA, CALR, CANX, CAPRIN1, CASC3, CAST, CCAR1, CCDC12, CCDC124, CCDC137, CCDC47, CCDC59, CCDC86, CCDC9, CCT3, CCT4, CCT6A, CD2BP2, CDC40, CDC42EP4, CDC5L, CDK11B, CDK12, CDK13, CDKN2A, CEBPZ, CELF1, CELF2, CELF3, CELF4, CELF5, CELF6, CGGBP1, CHCHD1, CHD2, CHD3, CHERP, CHLSN, CIRBP, CISD2, CKAP4, CLK1, CLK2, CLK3, CLK4, CLNS1A, CLP1, CLTC, CNBP, CNN3, CNOT1, CNOT4, COL14A1, CORO1A, CPEB1, CPEB2, CPEB3, CPEB4, CPNE3, CPSF1, CPSF2, CPSF3, CPSF4, CPSF6, CPSF7, CRKL, CRNKL1, CS, CSDE1, CSNK1E, CSRP1, CSTB, CSTF1, CSTF2, CSTF2T, CSTF3, CTNNA1, CTNNBL1, CWC15, CWC22, CWC25, CWC27, DAP3, DAZ1, DAZ2, DAZ3, DAZ4, DAZAP1, DBR1, DCAF13, DCD, DCN, DDX1, DDX10, DDX17, DDX18, DDX20, DDX21, DDX23, DDX24, DDX27, DDX28, DDX31, DDX3X, DDX41, DDX42, DDX46, DDX47, DDX49, DDX5, DDX50, DDX51, DDX52, DDX54, DDX55, DDX56, DDX6, DEK, DHX15, DHX16, DHX29, DHX30, DHX32, DHX33, DHX34, DHX35, DHX36, DHX38, DHX57, DHX8, DHX9, DIAPH1, DIDO1, DIS3, DKC1, DMGDH, DNAJC17, DNAJC2, DNAJC21, DNAJC8, DNM1, DNTTIP2, DSP, DUS3L, DUSP11, DUSP14, DUT, DYNC1H1, DYNC1LI1, DZIP3, EBNA1BP2, ECH1, EDF1, EED, EEF1A1, EEF1G, EEF2, EFTUD2, EIF1, EIF1AX, EIF1B, EIF2AK2, EIF2S1, EIF2S2, EIF3A, EIF3C, EIF3CL, EIF3D, EIF3E, EIF3G, EIF3H, EIF3L, EIF4A1, EIF4A2, EIF4A3, EIF4B, EIF4E, EIF4E2, EIF4ENIF1, EIF4G1, EIF4G2, EIF4G3, EIF4H, EIF5, EIF5A, EIF5A2, EIF5B, ELAC2, ELAVL1, ELAVL2, ELAVL3, ELAVL4, EMG1, ENO1, ENOX1, EPPK1, ERAL1, ERH, ERI3, ESF1, ESRP1, ESRP2, ETF1, EWSR1, EXOSC1, EXOSC10, EXOSC2, EXOSC4, EXOSC6, EXOSC9, EZR, FAM120A, FAM120C, FAM133B, FAM32A, FAM50A, FARSA, FARSB, FASN, FASTK, FASTKD1, FASTKD2, FASTKD3, FASTKD4, FASTKD5, FAU, FBL, FBLL1, FBRSL1, FCF1, FDPS, FIP1L1, FKBP3, FKBP4, FLNA, FLNB, FLYWCH2, FMR1, FNDC3A, FNDC3B, FRG1, FSAF1, FSCN1, FTSJ3, FUBP1, FUBP3, FUS, FXR1, FXR2, FYTTD1, G3BP1, G3BP2, GANAB, GAR1, GDI2, GEMIN5, GEMIN6, GEMIN7, GEMIN8, GFM1, GIGYF2, GLRX3, GNL2, GNL3, GNL3L, GOLGB1, GOT2, GPATCH1, GPATCH4, GPATCH8, GPX4, GRB2, GRN, GRSF1, GRWD1, GSPT1, GSPT2, GTF2E2, GTF2F1, GTF2F2, GTPBP1, GTPBP10, GTPBP4, HADHB, HARS2, HDAC2, HDGF, HDLBP, HEATR1, HEATR6, HELZ, HERC5, HEXIM1, HK2, HLA-A, HLTF, HMG20B, HMGB1, HMGB2, HMGB3, HMGCS2, HMGN2, HMGN5, HNRNPA0, HNRNPA1, HNRNPA1L2, HNRNPA2B1, HNRNPA3, HNRNPAB, HNRNPC, HNRNPCL1, HNRNPD, HNRNPDL, HNRNPF, HNRNPH1, HNRNPH2, HNRNPH3, HNRNPK, HNRNPL, HNRNPLL, HNRNPM, HNRNPR, HNRNPU, HNRNPUL1, HNRNPUL2, HOXB6, HSD17B10, HSP90AA1, HSP90AB1, HSP90B1, HSPA1A, HSPA1B, HSPA1L, HSPA5, HSPA8, HSPA9, HSPB1, HSPD1, HSPE1, HSPG2, HTATSF1, HUWE1, IFI16, IFIT2, IFIT5, IGF2BP1, IGF2BP2, IGF2BP3, ILF2, ILF3, IMMT, IMP3, IMP4, INTS6, IPO5, ISG20L2, ISY1, IVNS1ABP, JMJD6, JUN, KCTD12, KHDRBS1, KHDRBS2, KHDRBS3, KHSRP, KIF1C, KPNA2, KPNB1, KRI1, KRR1, KRT18, KTN1, L1TD1, LARP1, LARP1B, LARP4, LARP4B, LARP7, LAS1L, LBR, LGALS1, LGALS3, LIN28A, LIN28B, LLPH, LRP1, LRPPRC, LRRC47, LRRC59, LSG1, LSM1, LSM10, LSM14A, LSM14B, LSM2, LSM3, LSM4, LSM5, LSM6, LSM7, LTA4H, LUC7L, LUC7L2, LUC7L3, LYAR, MACF1, MAGOH, MAGOHB, MAK16, MANF, MAP4, MAPRE1, MARK2, MATR3, MAZ, MBNL1, MBNL2, MBNL3, MCAT, MDH2, MDN1, MECP2, MEPCE, METAP2, MEX3A, MEX3B, MEX3C, MEX3D, MFAP1, MKI67, MKRN1, MKRN2, MOV10, MPHOSPH10, MRM1, MRPL1, MRPL10, MRPL11, MRPL13, MRPL14, MRPL15, MRPL19, MRPL2, MRPL20, MRPL21, MRPL22, MRPL27, MRPL28, MRPL3, MRPL32, MRPL37, MRPL39, MRPL4, MRPL40, MRPL41, MRPL42, MRPL43, MRPL44, MRPL45, MRPL54, MRPL9, MRPS11, MRPS12, MRPS14, MRPS15, MRPS18C, MRPS21, MRPS23, MRPS24, MRPS26, MRPS27, MRPS28, MRPS30, MRPS31, MRPS35, MRPS5, MRPS7, MRPS9, MRTO4, MSI1, MSI2, MTDH, MTHFSD, MTIF2, MTO1, MTPAP, MYBBP1A, MYEF2, MYH9, MYO18A, MYO5A, MYOD1, NAA15, NACA2, NAF1, NAP1L1, NAP1L4, NASP, NAT10, NBPF10, NCBP1, NCBP2, NCOA5, NDUFV3, NFX1, NGDN, NGRN, NHP2, NIP7, NKAP, NKRF, NLRP11, NMD3, NME1, NMT1, NOC2L, NOC3L, NOC4L, NOL10, NOL11, NOL12, NOL3, NOL6, NOL7, NOL8, NOLC1, NOM1, NOMO1, NOMO2, NOMO3, NONO, NOP14, NOP16, NOP2, NOP56, NOP58, NOSIP, NOVA1, NOVA2, NPM1, NPM3, NQO1, NSA2, NSUN2, NSUN5, NUCKS1, NUCLEOLIN, NUDT16L1, NUDT21, NUFIP2, NUMA1, NUSAP1, NVL, NXF1, OASL, OLA1, OTUD4, P4HB, PA2G4, PABPC1, PABPC3, PABPC4, PABPC4L, PABPC5, PABPN1, PAK1IP1, PAPOLA, PAPOLB, PARN, PARP1, PARP12, PATL1, PCBP1, PCBP2, PCBP3, PCBP4, PCDH20, PCDHGA9, PCF11, PCSK9, PDAP1, PDCD11, PDCD7, PDIA3, PDIA4, PDIA6, PEBP1, PEF1, PEG10, PELP1, PES1, PFN1, PHAX, PHF5A, PHF6, PIN4, PKN2, PLEC, PLRG1, PNN, PNO1, PNPT1, POLDIP3, POLR1E, POLR2A, POLR2B, POLR2C, POLR2D, POLR2E, POLR2F, POLR2G, POLR2H, POLR2I, POLR2J, POLR2K, POLR2L, POLRMT, POP1, POP7, POU5F1, PPAN, PPAN-P2RY11, PPARGC1A, PPHLN1, PPIA, PPIB, PPIE, PPIG, PPIH, PPIL1, PPIL2, PPIL3, PPIL4, PPP1CC, PPP1R10, PPP1R8, PPP1R9B, PPP2CA, PPP2R1A, PPP4R2, PPRC1, PPWD1, PQBP1, PRDX1, PRKDC, PRKRA, PRMT1, PRMT5, PRMT7, PRP4K, PRPF18, PRPF19, PRPF3, PRPF31, PRPF38A, PRPF38B, PRPF39, PRPF4, PRPF40A, PRPF40B, PRPF6, PRPF8, PRR3, PSIP1, PSMC1, PSMD4, PSPC1, PTBP1, PTBP2, PTCD1, PTCD2, PTCD3, PTPN1, PTRH1, PUF60, PUM1, PUM2, PURA, PURB, PURG, PUS1, PUS7, PWP1, PWP2, QKI, R3HDM1, R3HDM2, RALY, RALYL, RAN, RARS2, RAVER1, RAVER2, RBBP6, RBFOX1, RBFOX2, RBFOX3, RBM10, RBM11, RBM12, RBM12B, RBM14, RBM15, RBM15B, RBM17, RBM19, RBM20, RBM22, RBM23, RBM24, RBM25, RBM26, RBM27, RBM28, RBM3, RBM33, RBM34, RBM38, RBM39, RBM4, RBM41, RBM42, RBM45, RBM46, RBM47, RBM4B, RBM5, RBM6, RBM7, RBM8A, RBMS1, RBMS2, RBMS3, RBMX, RBMX2, RBMXL1, RBMY1A1, RBMY1B, RBMY1D, RBMY1E, RBMY1F, RBMY1J, RBPMS, RBPMS2, RC3H1, RC3H2, RCC2, RDX, REPIN1, REXO4, RIMS1, RNPC3, RNPS1, ROCK2, RP9, RPF1, RPF2, RPGR, RPL10, RPL10A, RPL11, RPL12, RPL13, RPL13A, RPL14, RPL15, RPL17, RPL18A, RPL19, RPL21, RPL22, RPL22L1, RPL23, RPL23A, RPL24, RPL26, RPL27, RPL27A, RPL28, RPL29, RPL3, RPL30, RPL31, RPL32, RPL35, RPL35A, RPL36, RPL36A, RPL37A, RPL4, RPL5, RPL6, RPL7, RPL7A, RPL7L1, RPL8, RPLP0, RPN1, RPP25, RPP30, RPS10, RPS11, RPS12, RPS13, RPS14, RPS15, RPS15A, RPS16, RPS17, RPS18, RPS19, RPS19BP1, RPS2, RPS20, RPS21, RPS23, RPS24, RPS25, RPS26, RPS27, RPS27A, RPS27L, RPS28, RPS3, RPS3A, RPS4X, RPS5, RPS6, RPS7, RPS8, RPS9, RPSA, RPUSD2, RPUSD3, RPUSD4, RRAGC, RRBP1, RRP1, RRP12, RRP15, RRP1B, RRP7A, RRP8, RRP9, RRS1, RSL1D1, RSRC1, RSRC2, RTF1, RTN4, S100A16, S100A4, SAFB, SAFB2, SAMD4A, SAMD4B, SAMSN1, SAP18, SARNP, SARS2, SART1, SART3, SBDS, SCAF1, SCG3, SCNM1, SDAD1, SEC23IP, SEC61A1, SEC61B, SEC63, SECISBP2, SECISBP2L, SERBP1, SERPINH1, SF1, SF3A1, SF3A2, SF3A3, SF3B1, SF3B2, SF3B3, SF3B4, SF3B5, SFPQ, SLBP, SLC16A3, SLC25A11, SLC25A5, SLC3A2, SLTM, SLU7, SMC1A, SMG1, SMN1, SMNDC1, SMU1, SND1, SNIP1, SNRNP200, SNRNP25, SNRNP27, SNRNP35, SNRNP40, SNRNP48, SNRNP70, SNRPA, SNRPA1, SNRPB, SNRPB2, SNRPC, SNRPD1, SNRPD2, SNRPD3, SNRPE, SNRPF, SNRPG, SNRPN, SNTB2, SNW1, SON, SORBS2, SPATS2, SPATS2L, SPEN, SPTAN1, SPTBN1, SRFBP1, SRP14, SRP19, SRP54, SRP68, SRP72, SRPK1, SRPK2, SRPK3, SRRM1, SRRM2, SRRM3, SRRM4, SRRT, SRSF1, SRSF10, SRSF11, SRSF12, SRSF2, SRSF3, SRSF4, SRSF5, SRSF6, SRSF7, SRSF8, SRSF9, SSB, SSBP1, SSBP3, SSR1, SSRP1, STAU1, STAU2, STIP1, STRAP, STRBP, STXBP1, SUB1, SUCLG1, SUMO1, SUMO2, SUPT16H, SUPT5H, SUPT6H, SUPV3L1, SURF2, SURF6, SYF2, SYNCRIP, SYNE1, TACO1, TAF15, TAGLN2, TARDBP, TBCA, TBL2, TBL3, TCEA1, TCERG1, TCF20, TCF25, TCOF1, TCP1, TDRD3, TES, TEX10, TFAM, TFB1M, TFB2M, TFIP11, TFRC, TGS1, THOC1, THOC2, THOC3, THOC5, THOC6, THOC7, THRAP3, THUMPD1, TIA1, TIAL1, TNPO1, TNRC6A, TNRC6B, TNS1, TOP1, TOP2A, TOP3B, TPD52L2, TPI1, TPR, TPT1, TRA2A, TRA2B, TRAP1, TRIM25, TRIM28, TRIM56, TRIM71, TRIP6, TRMT1, TRMT2A, TRMT6, TRNAU1AP, TRPT1, TRUB2, TSEN2, TSEN34, TSEN54, TSFM, TSLIG3A, TSLIG3B, TSNAX, TSR1, TTF2, TUBB, TUFM, TUT1, TWF2, TXN, TXNL4A, TXNL4B, U2AF1, U2AF1L4, U2AF2, UBA1, UBAP2, UBAP2L, UBC, UBE2D1, UBE2I, UBE2L3, UBE2N, UBE2O, UBFD1, UBTF, UCHL5, UNK, UPF1, UPF3B, URB1, URB2, USO1, USP10, USP36, USP39, UTP14A, UTP14C, UTP15, UTP18, UTP20, UTP23, UTP3, UTP6, VCP, WBP11, WBP4, WDR25, WDR3, WDR33, WDR36, WDR43, WDR46, WDR6, WDR75, WDR77, WDR83, WT1, WTAP, XAB2, XIRP1, XPO1, XPO5, XRCC5, XRCC6, XRN1, XRN2, YARS2, YBX1, YBX2, YLPM1, YTHDC1, YTHDC2, YTHDF1, YTHDF2, YTHDF3, YWHAE, YWHAG, YWHAH, YWHAZ, ZBTB11, ZC3H10, ZC3H11A, ZC3H13, ZC3H14, ZC3H15, ZC3H18, ZC3H4, ZC3H7A, ZC3H7B, ZC3H8, ZC3HAV1, ZCCHC17, ZCCHC24, ZCCHC3, ZCCHC7, ZCCHC8, ZCCHC9, ZCRB1, ZFC3H1, ZFP36, ZFP36L1, ZFP36L2, ZFR, ZMAT2, ZMAT3, ZMAT5, ZNF138, ZNF207, ZNF326, ZNF346, ZNF385A, ZNF579, ZNF593, ZNF598, ZNF622, ZNF638, ZNF768, ZNFX1, ZNHIT6, ZRANB2, ZRSR2, ZYX

Column: 12876_2025_4339_MOESM8_ESM.xlsx-Sheet1-Unnamed_2
Genes (987): A1CF, AADAC, AAMDC, ABCA1, ABCA13, ABCC1, ABCC3, ABCC9, ABCD3, ABHD18, ABI1, ABLIM1, ABTB3, ACOT11, ACSF2, ACSL4, ACSL5, ADAMTS4, ADAT1, ADCK1, ADCY9, ADGRE2, ADGRE3, ADGRE5, ADGRG1, ADGRL2, ADNP, AFDN, AFTPH, AGAP1, AGBL3, AGPAT2, AGTPBP1, AGXT, AIG1, AKAP1, AKAP17A, AKAP8L, AKAP9, AKNA, ALAS1, ALB, ALG2, AMBRA1, AMZ1, ANAPC16, ANGPTL3, ANKRD36B, ANKRD6, ANO5, ANO8, ANXA6, AP2M1, AP3B2, AP3M1, AP5M1, APEX1, APLP2, APOA5, APOOL, ARF5, ARFGEF1, ARFGEF2, ARG2, ARGLU1, ARHGAP12, ARHGAP24, ARHGAP42, ARHGEF10L, ARHGEF40, ARHGEF5, ARHGEF7, ARID1A, ARID5A, ARK2C, ARL16, ARL4A, ARL6, ARMCX4, ARPC2, ARRDC2, ARSJ, ARVCF, ASB9, ASGR2, ATG9B, ATP5ME, ATP8A1, ATRAID, ATXN7L1, ATXN7L3, AUTS2, AVIL, AXIN1, BABAM1, BANP, BAZ1A, BBOF1, BBOX1, BCL2L12, BCL2L13, BCL2L14, BEND6, BIRC6, BNC2, BNIP5, BOD1L1, BOK, BRAF, BRD3, BTN2A1, C10orf90, C14orf119, C18orf54, C19orf12, C1QTNF1, C1R, C1orf74, C5orf47, C6, C6orf141, C6orf62, CACNA1D, CACNA1H, CACNB1, CALCOCO1, CAMK1D, CAMK2D, CAMSAP2, CARM1, CAVIN3, CBLB, CBLL1, CBX7, CC2D2B, CCAR1, CCDC124, CCDC126, CCDC146, CCDC187, CCDC73, CCDC90B, CCDC93, CCL28, CCND3, CCNL1, CCNP, CD300A, CD37, CD44, CD53, CD72, CDADC1, CDH13, CDK18, CDK6, CDK7, CDNF, CDV3, CEBPZOS, CELSR1, CEMIP, CENPX, CEP350, CEP70, CFI, CHAD, CHD1, CHEK1, CHEK2, CHN2, CHST3, CHTOP, CIITA, CIRBP, CLASP1, CLK4, CLNK, CLUH, CMC2, CNKSR3, COL9A2, COPS3, COQ6, COX7A2L, COX7B, CP, CPS1, CRACDL, CRMP1, CRYBG3, CSGALNACT1, CSRNP2, CSTPP1, CTBP2, CTNNB1, CUEDC1, CWF19L1, CXADR, CYP2C9, CYP4X1, DAAM2, DAB2IP, DCBLD1, DCTN5, DCUN1D4, DDX49, DENND10, DENND6B, DGKA, DGKD, DHODH, DHX34, DHX35, DIAPH1, DLD, DMD, DMXL1, DNAAF1, DNAAF10, DNAI7, DNAJC14, DNAJC19, DNAJC6, DOCK11, DOCK2, DOCK7, DPP8, DPY30, DRC11, DRC4, DRC7, DST, DUSP12, DYNC1I2, DYNC2H1, DYNC2I1, DZIP1, E2F3, E2F5, E2F6, E2F8, ECHDC2, ECPAS, EDC3, EFCAB13, EHBP1, EIF1AD, ELMO1, ELMOD3, ELOB, EMC10, EML1, EML4, ENTPD6, EPC1, EPHA6, ERG, ERLIN2, ERMARD, ESR1, ESYT2, ETFA, ETFBKMT, EWSR1, EXPH5, EYS, F2, F5, FAHD2A, FAM13B, FAM151B, FAM169A, FAM219B, FANCI, FARP1, FAS, FBLIM1, FBXL12, FBXL13, FBXO3, FBXO48, FGD4, FGFR2, FHAD1, FHIP1B, FOXJ3, FPGS, FRMD4A, FRMD4B, FRRS1, FSIP2, FXR1, FYCO1, FYN, FYRD1, FYTTD1, G3BP1, GAB1, GATAD1, GC, GDAP2, GDPD3, GEMIN7, GHR, GIGYF1, GIPR, GJC1, GLT8D2, GLUL, GMNN, GMPS, GNAS, GNAZ, GOLGA2, GOLM1, GPBP1, GPHRB, GPI, GPRC5B, GPS2, GPX4, GRAMD2B, GRAMD4, GRHL3, GRTP1, GSAP, GSDMA, GSTT2B, GYS1, HAPLN3, HAVCR1, HBS1L, HCFC1R1, HDAC4, HDGFL2, HDLBP, HEATR1, HECW1, HELB, HEXIM2, HFM1, HIP1, HLA-DPB1, HLA-DRB5, HMCN1, HMGB1, HMGCS2, HMGXB4, HMSD, HNRNPA1L2, HNRNPAB, HOMER2, HORMAD2, HPRT1, HPS3, HSCB, HSD3B7, HYKK, IFT54, IGF1, IGF2BP2, IGFLR1, IL12RB2, IL17RE, IL1R1, IL23R, IL32, IL33R, ILKAP, IMP4, ING1, INPPL1, IPO9, IQGAP2, ISLR, IST1, ITGAD, ITGBL1, ITPA, ITPRID2, JMJD1C, JUP, KANK1, KAT6B, KATNAL1, KCNMA1, KCP, KCTD7, KDM3B, KDM5A, KHK, KIAA0040, KIAA1217, KIFC2, KIN, KLHDC2, KLHL24, KRIT1, KRT222, KRT23, KSR2, KTN1, KY, LAMC2, LAMP2, LAT2, LAYN, LBR, LDB1, LDLRAP1, LHX6, LIMA1, LIMCH1, LIMS1, LIN7A, LIPC, LITAF, LMBR1L, LMO3, LOC102724560, LOC112268342, LPP, LRBA, LRFN4, LRIF1, LRP5, LRSAM1, LSM1, LUZP1, LYRM1, M1AP, MACF1, MAGI1, MAN2A2, MANEAL, MAP1LC3A, MAPKAP1, MARVELD3, MAST2, MAST4, MCC, MCFD2, MCRS1, MDK, MDM2, MECOM, MED15, MEF2C, MEGF11, MEIS1, MEIS2, MELTF, MEST, METTL21A, METTL22, MFAP3, MFF, MGAT1, MGST1, MIB1, MID1, MIDN, MIER1, MINDY1, MITF, MLLT6, MMP19, MMUT, MOB3A, MOSPD3, MPDZ, MPP2, MPP7, MPST, MRPL37, MTCH2, MTERF4, MTFR1, MTR, MTRF1L, MYBBP1A, MYH10, MYH14, MYL9, MYLK, MYO15B, MYO18A, MYO1B, NAGK, NAP1L4, NARF, NAXD, NBPF8, NCAPG2, NCK2, NCKAP5, NCOA4, NCOR1, NCOR2, NDUFAF7, NEDD4, NEIL1, NEU4, NFE2L1, NFKB2, NFYB, NHSL3, NIP7, NKIRAS1, NLRP1, NLRX1, NME9, NMNAT1, NOSTRIN, NOX4, NPAS3, NPIPB11, NPIPB4, NPR3, NR1I3, NR5A2, NRIP2, NRL, NSA2, NSD3, NSDHL, NSUN4, NTAN1, NUDT6, OARD1, OCIAD1, OGFRL1, OLFM1, OLR1, OPTN, ORC3, ORMDL3, OS9, OSBPL3, OTUD4, OXCT1, OXR1, P2RY13, P4HTM, PABPC1L, PACC1, PAK1, PALS2, PANK4, PAPLN, PAPSS2, PAQR4, PARP10, PARP3, PARP6, PARP8, PAWR, PBX1, PCBP3, PCED1A, PCGF2, PCID2, PCNX1, PCSK7, PDCL, PDE1B, PDE5A, PDE8A, PDGFA, PDHA1, PDPR, PDS5A, PEA15, PEAK1, PEAK3, PEMT, PER1, PEX26, PEX3, PEX6, PFDN4, PHAF1, PHC1, PHC3, PHF21A, PHPT1, PHYHIP, PIAS3, PIDD1, PIGA, PIGG, PIGL, PIK3CB, PIK3R5, PIP4K2A, PIP5K1C, PITHD1, PKIG, PLD3, PLGLB2, PLXDC1, PLXNA1, PNPLA2, PNPLA3, PNPLA7, POLR3B, PPARGC1A, PPFIA1, PPFIBP2, PPHLN1, PPIA, PPIE, PPIP5K2, PPM1B, PPP1R12A, PPP1R13B, PPP1R1A, PPP2R5B, PPP3CC, PRCD, PRDM15, PRIMPOL, PRKAB1, PRKACB, PRKAR1A, PRKCH, PRKD1, PROSER2, PRPF40B, PRRC2C, PRRT3, PRSS53, PRXL2A, PRXL2B, PSD4, PSMA1, PSMF1, PTCHD4, PTDSS2, PTER, PTH2R, PTPA, PTPRD, PTPRS, PTPRZ1, PUS7, PWWP2A, QPCTL, RAB14, RAB17, RAB36, RAB3B, RAB3GAP2, RAB40C, RABEPK, RABGAP1L, RAD51B, RALGDS, RANBP3L, RAP1A, RAP2C, RAPGEF2, RARB, RASD2, RASL10A, RBBP5, RBM12B, RBM45, RBM46, RBM5, RBM7, RBSN, RCL1, RECQL5, RESF1, RETREG1, RETREG2, REV3L, RFC1, RFESD, RGN, RGPD3, RGPD6, RGS22, RHEB, RHPN1, RIPOR2, RNASEH1, RNASET2, RNF167, RNF20, RNF216, RNF41, RNF44, ROBO1, ROBO4, RPL10, RPL12, RPL14, RPL15, RPL18A, RPS19, RPS26, RPS28, RPS6KB1, RRBP1, RREB1, RRP1, RSPH14, RSPO1, RSRC1, RTN4, RWDD4, RYK, S100B, SACK1A, SAMD3, SAT2, SCML4, SCRN2, SCRN3, SDC1, SDC2, SDR42E2, SEC24B, SELPLG, SEMA3D, SEMA4G, SENP6, SEPTIN11, SERGEF, SERPINA10, SERPINA3, SET, SETD5, SGIP1, SGPP2, SH3PXD2A, SHH, SHISAL1, SHMT1, SHMT2, SHPRH, SHQ1, SHROOM1, SHROOM3, SHROOM4, SIDT2, SIGIRR, SIGLEC14, SIGLEC7, SIPA1L1, SIPA1L2, SIPA1L3, SLAMF8, SLC14A1, SLC14A2, SLC17A9, SLC20A2, SLC22A1, SLC22A17, SLC24A4, SLC25A14, SLC2A11, SLC35B1, SLC38A10, SLC39A14, SLC39A5, SLC44A2, SLC4A11, SLC4A7, SLC50A1, SLC6A1, SLC6A12, SLC7A11, SLC7A6OS, SLC7A7, SLC8B1, SLC9A5, SLK, SMAP2, SMG1, SMG7, SMIM19, SMYD2, SNCAIP, SNED1, SNRNP35, SNUPN, SNX10, SNX16, SNX27, SOCS2, SOCS6, SORBS2, SP100, SP140L, SPAG17, SPAST, SPP2, SPTAN1, SRF, SRGAP1, SRRM1, SRSF10, SRSF6, ST3GAL4, STAG2, STAP2, STIM2, STK40, STON2, STOX2, STRADB, STT3A, SUCLG2, SULF1, SUMO1, SURF1, SVIP, SYNE1, SYNPO, SYT13, TAF3, TANC2, TARDBP, TASOR2, TAX1BP1, TBC1D13, TBCK, TBL1XR1, TCAF1, TCEA2, TDRD3, TELO2, TENM1, TEP1, TET2, TEX30, TFAM, TFG, TFPI, TGFBR2, TGFBR3, TGIF1, THEMIS2, THOC2, THOP1, THPO, THRAP3, THSD4, THSD7A, THY1, TIAL1, TJP3, TKFC, TLK2, TMC6, TMCC1, TMED4, TMEM117, TMEM139, TMEM156, TMEM161B, TMEM176B, TMEM233, TMEM259, TMEM273, TMEM33, TMEM39B, TMEM45A, TMEM50B, TMTC2, TMX3, TNIP1, TNS3, TOM1L1, TOMM34, TOPBP1, TP63, TPM3, TPP2, TPR, TRABD, TRAPPC11, TRAPPC6A, TRIM4, TRIM67, TRIO, TRIP11, TRMT61B, TRPS1, TSC2, TSC22D1, TSPAN14, TSTD2, TTC27, TTC3, TTLL5, TTLL9, TTPAL, TUBA8, TUBGCP4, TXNL4A, TYSND1, UBA1, UBA6, UBC, UBE2I, UBE2K, UBXN10, UGT2B10, UMAD1, UNC5C, UNK, UQCRB, USO1, USP7, USP8, VAPA, VASH1, VEZT, VPS13A, VPS13D, VPS28, VPS8, VRK3, VWA5B2, WAC, WASHC3, WASHC4, WBP1L, WDR54, WDR55, WDR81, WNK1, XPO7, XRCC4, XRCC5, XRN2, YEATS2, YLPM1, ZBED4, ZBED5, ZBTB25, ZBTB48, ZDHHC14, ZDHHC20, ZDHHC6, ZFAND2B, ZFAND5, ZFPM1, ZFX, ZKSCAN7, ZMYM3, ZMYM4, ZMYM6, ZNF138, ZNF140, ZNF214, ZNF219, ZNF224, ZNF225, ZNF343, ZNF354A, ZNF385D, ZNF417, ZNF418, ZNF436, ZNF439, ZNF462, ZNF483, ZNF484, ZNF530, ZNF544, ZNF646, ZNF677, ZNF706, ZNF710, ZNF746, ZNF790, ZNF821, ZNG1B, ZRANB1, ZSCAN18, ZSWIM7

Column: 12876_2025_4339_MOESM9_ESM.xlsx-Sheet1-Supplementary_Table_S5_23_differentially_expressed_RBPs
Genes (22): ACAA2, AKAP1, APOBEC3C, ASS1, DCN, DMGDH, EBNA1BP2, HSPE1, KCTD12, LGALS3, MEX3B, MRPL32, MRPS24, PCDH20, PEBP1, PIN4, PSMC1, RBM41, RPL11, SUCLG1, TACO1, TES
